Paper: PMC6214872
Gene lists read by software from the paper's tables and supplementary files (Rummagene). Names were converted to human gene symbols, whatever the organism studied; row order is not kept.

Column: mmc4.xlsx-Table_S4_Translation_genes-Genes_invovled_in_protein_translation_bound_by_KDM5A
Caption: translation and many of these encoded ribosomal proteins, based on canonical signaling pathway analysis (**Table S5**)  Table S5. Translational Genes Regulated by KDM5A
Genes (110): RPL31 RPS11 RPL21 EIF2AK1 EIF3H RPL7 EIF3L EIF4E RPL27 EIF1 RPS5 RPS3 EIF4A2 RPS14 EIF2AK3 RPL36AL RPS20 RPL14 RPL17 RPN1 RPL18A RPS25 RPL37 RPL26 EIF2B2 EIF2B3 EIF5A INTS11 RPS6 RPL3 RPL22 RPP38 EIF2S2 RPP30 EIF3D RPS23 RPL19 EIF3M RPL36 RPL34 RPL11 CPSF4 EIF5B RPL37A RPL5 EEF1D RPRD1A RPL7L1 CPSF7 EEF1E1 RPN2 RPS21 EIF4H RPS12 RPL38 RPL8 RPL24 RPL32 RPL36A RPS7 RPS13 EIF3G RPS3A RPP14 RPS24 EIF5 RPP21 RPL30 CPSF2 EIF4ENIF1 RPS15A EEF2 RPL6 RPL10 RPL23A EIF6 EIF3B RPL35 EIF3K EIF2S3 RPS10 RPL41 RPL13 RPS16 EIF4A1 RPS26 RPS6KB2 CPSF1 RPS9 EIF3J EIF1AD RPS8 RPS27A RPLP2 RPL29 RPS6KC1 RPL23 EEF1A1 RPS27 EIF3E RPL13A EIF1B RPS15 EIF2D RPL26L1 RPS19BP1 EIF3A RPS19 EIF3F RPL15
